Paper: PMC12036810
Source: Rummagene, which extracts columns of genes from supplementary tables. Genes are given as human symbols even where the study used another organism, and not in the table's order.

Column: ANIE-64-e202424222-s001.pdf-1-S11
Genes (11): RPS21 RPS17 RPS15 RPS27 RPS26 RPS18 RPS13 RPS25 RPS28 RPS16 RPS19
